Paper: PMC10252461
Gene lists read by software from the paper's tables and supplementary files (Rummagene). Names were converted to human gene symbols, whatever the organism studied; row order is not kept.

Column: cells-12-01462.nxml--Protein
Caption: MDA-MB-231 cells surviving Dox treatment, including serine/arginine-rich (SR) proteins and heterogeneous nuclear ribonucleoproteins (HNRNPs) (**Table 7**)  Significantly dysregulated splicing factors predicted to bind to ABCA7 intron 3, intron 5, and/or intron 6CELF1ESRP1EWSR1FUBP1FXR2HNRNPA0HNRNPA2B1HNRNPFHNRNPH2HNRNPUILF2KHSRPPCBP1PCBP2PUF60RBFOX1/RBFOX2RBM8ARBM24/RBM38SNRNP70SRSF5TAF15TARDBPZC3H14HNRNPKRBM23RBM42ESRP2FUSHNRNPMPUM1SRSF2RBM6RBM25ZNF326
Genes (32): KHSRP SNRNP70 RBM42 PCBP2 FXR2 SRSF2 HNRNPK HNRNPA2B1 ZC3H14 PCBP1 ZNF326 RBM6 ILF2 FUBP1 RBM25 CELF1 SRSF5 TAF15 PUM1 HNRNPM RBM8A ESRP1 FUS PUF60 ESRP2 HNRNPF HNRNPU HNRNPH2 TARDBP RBM23 EWSR1 HNRNPA0

Column: cells-12-01462.pdf-4-Protein
Genes (10): TET3 DNMT3B MBD2 TET2 MBD1 SETDB1 DNMT1 MBD3 DNMT3A MBD4

Column: cells-12-01462.pdf-5-Unnamed_3
Genes (31): HNRNPH2 HNRNPU HNRNPA0 HNRNPM ESRP1 HNRNPA2B1 PCBP2 RBM38 RBM23 EWSR1 TAF15 TARDBP PUF60 SRSF2 PUM1 FXR2 SNRNP70 RBFOX2 FUS HNRNPF ILF2 PCBP1 KHSRP FUBP1 ZC3H14 SRSF5 HNRNPK RBM42 ESRP2 RBM8A CELF1

Column: cells-12-01462.pdf-6-Unnamed_3
Genes (8): SRSF5 RBM6 HNRNPA0 RBM23 SRSF2 TAF15 ZNF326 RBM25
